Paper: PMC6737532
Gene lists read by software from the paper's tables and supplementary files (Rummagene). Names were converted to human gene symbols, whatever the organism studied; row order is not kept.

Column: v1.xml-TABLE_3-Gene
Genes (21): LMNB1, ATXN2, ATN1, FXN, SNCA, PPP2R2B, PRNP, GBA1, CYP27A1, SPG11, ATXN1, ATXN8, TBP, DCTN1, CACNA1A, FMR1, SPG7, POLG, ATXN7, ATXN3, LRRK2

Column: v1.xml-TABLE_3-Typical_phenotype
Genes (11): TBP, PPP2R2B, ATN1, CACNA1A, FXN, ATXN7, NOP56, CYP27A1, TWNK, ATXN3, ATXN1
